Source: Rummagene, which extracts columns of genes from supplementary tables. Genes are given as human symbols even where the study used another organism, and not in the table's order.

Genes (37): CETP, ABCB1, MMP2, GDF15, TFPI2, TMOD2, SPIB, ALDH1A3, IER3, TNF, TLR2, CCL20, PPIF, ABCG1, MTSS1, IL18, VCAM1, IL24, LTA, ALDH1B1, DDIT3, IL7R, KLF3, MYC, IL6, SELE, CX3CL1, IFNE, LIF, CXCL8, HMOX1, CFLAR, SCLY, F3, CEBPB, BCL3, ELL2
Column: v1.xml-Table_1-Gene_symbol

Genes (5): SELE, IFNE, ALDH1B1, IL7R, IL1B
Column: v1.xml-Table_2-Gene_symbol

Genes (17): CCL4, DDIT3, IL1B, GAST, SELPLG, CXCL8, GDF15, MYC, CD74, IL7R, SELE, TNFRSF9, DAXX, CXCL12, CITED4, IL6, CEBPB
Column: v1.xml-Table_3-Gene_symbol

Paper: PMC4301985
